Paper: PMC11544258
Source: Rummagene, which extracts columns of genes from supplementary tables. Genes are given as human symbols even where the study used another organism, and not in the table's order.

Column: 41467_2024_53773_MOESM1_ESM.pdf-0-p2
Genes (7): EXOSC1, EXOSC10, EXOSC2, EXOSC6, EXOSC8, EXOSC9, MRPL28
